Gene lists read by software from the paper's tables and supplementary files (Rummagene). Names were converted to human gene symbols, whatever the organism studied; row order is not kept.

Genes (1144): PPP1R15B, ALPK1, LEPR, ZNF611, ST6GALNAC4, GYPC, HIPK2, GET3, CEP78, GCN1, AKR1C4, KLF1, CHD3, FAM53B, KMT2B, FYN, SLC4A1, PRF1, AP2S1, ADGRE5, RCOR3, USP15, RNF10, ITPR1, EIF1, ADAM9, NDUFA2, FAM13A, UQCRFS1, PLXDC1, ABCB1, TMEM109, CD3E, H2BC17, TMCC3, NUP43, PRDX1, SRRM2, CSTF2T, DTHD1, OR52M1, KCNA3, GALR3, PARP15, RBM14, CLPX, SEMA4D, POLR1D, DGLUCY, KLF12, GRB10, CISD2, ERFE, MT2A, DCTN4, MACO1, ARHGEF9, GFPT1, NCAM1, PACS1, MPZL3, IKZF2, MPC2, MAN2B2, CCR4, STT3A, KLRK1, NKG7, CDC27, CDK11B, SON, ADHFE1, NLRC3, TRAF1, TANC2, RANBP10, DGCR2, SLC38A5, CNPPD1, ARG1, WASF2, HAGH, VSIG4, ELP3, TXNDC16, TXNDC15, TMEM14C, SYNE2, ZNF417, FANCF, TTC1, SLC38A1, TMEM63B, CTH, UBE2B, DISC1, MYO1D, ADIPOR1, CHPT1, TIMM23, SPTA1, TLCD4, TNFAIP2, MT1A, KAT8, TMOD1, SVBP, SUGP2, GPRIN3, UBE2M, NDUFB8, ZNF506, IGF2, KRTAP20-2, RAB42, ZNF587, PAGE2B, ABCC4, SLC6A9, WDR55, CXCL5, ZNF777, RBM15, ZER1, CYSTM1, NPC1, C1QTNF2, CA2, TFDP1, AAK1, REXO2, TAGLN2, FLACC1, CTC1, BANK1, TAX1BP1, CDC25B, DUSP6, SEL1L3, TMEM181, CYSLTR2, MT1M, FECH, ZSWIM8, SAMD4B, MCTP1, YPEL4, PPP1R16B, FAM20A, WFDC6, C3AR1, CREG1, RBM6, ETS1, ERMP1, ZFAND4, XPC, MARCHF3, PRDX2, PDE7A, RUNX3, DNAJA2, PPP1CB, FLVCR2, C1orf116, TLE3, LCK, CBLB, FCMR, ATP2B4, CDIPT, AHNAK, SIAH2, RAMP2, SESN1, SLC4A7, PHLPP2, YIPF6, ERN1, LANCL3, LGALS3, RELL1, MIMS2, RASGRP1, CNOT6, PSME3, HEXIM1, SMAD3, MTR, PLCG1, ZNF831, COX6B1, UBXN6, ENTPD5, ITFG2, SOD3, OR5W2, MAP3K7CL, CENPE, INTS4, TCEANC, CPSF1, JARID2, AMPD2, GZMB, MRPS6, ARHGEF1, MAOA, BMP3, CPPED1, NDRG3, CDK5RAP1, DAPP1, TRMT2B, MARCHF8, CCNDBP1, TMCC2, RAPGEF1, CLCN3, TERF2IP, IL7R, MATR3, NFIA, RPS12, ACTR10, SIN3B, NUP93, MS4A1, SLC5A3, FAM117A, CSGALNACT1, UBL3, SLC25A32, TMEM11, CA5B, PAN2, CCR5, SLC25A37, LTA4H, CDH1, MSMO1, LIX1L, PCNX2, SCGB2A1, SHISAL2A, MT1HL1, MBNL3, CLIC2, SNRPA1, CMC1, NCOA7, ATP5F1B, FLRT1, PITHD1, AP2B1, PLCB1, SELENBP1, EGR1, STIM1, IGF2BP2, STAT4, SNCA, UROD, MYH9, TRRAP, ITGB7, TMEM116, ZBTB38, RALGAPB, SETX, PKD1L3, TUBB2A, TMEM63A, TENT5B, DMTN, DPF2, RNF187, EEIG1, SNRNP70, RHD, TNFRSF25, SLFN13, SLC18B1, ADGRG3, PTMS, GANAB, RNASE2, IDS, POLR2A, ZNF211, MAF1, CD40LG, GIMAP6, ATP1B2, ARHGAP25, ESYT1, SLAMF6, DAP, PLEKHA1, MAP2K3, COG6, GSPT1, DCAF12L1, SLC2A1, SEC62, GCLC, VNN1, RNF175, ARRDC5, CD3G, LY9, TOM1L1, POFUT4, CD244, MAMLD1, CHRAC1, ZNF608, GPX4, EIF4H, RAD23A, RSAD2, ONECUT3, FLNA, ENDOD1, MICAL2, H2BC1, ITPKB, UPP1, NNT, PPP2R5C, SEC24C, UBQLN1, DLGAP5, TAS2R39, RASSF1, RNF123, FCRL6, SYNE1, PCTP, GHITM, DNAJB6, PBXIP1, TRIB2, POLD4, PRR5L, EIF1B, ANXA6, KDM5A, MS4A6E, RASAL3, FLT1, CTNNAL1, NCOA4, TXK, KLHDC2, CHD4, TCL1A, CD247, AUTS2, RAB6B, IKBIP, PCYOX1, RHPN2, C5orf22, ZBTB25, VMA21, MEX3C, BCL9L, PBX1, RBM4, ITGA2B, ZNF266, ANKS4B, CHST12, PI4KA, SLC48A1, CARHSP1, UHMK1, CREBL2, PLCL2, HMGN1, DHTKD1, AMD1, SUPT6H, SUN2, EID1, MARCHF6, KDM7A, SRP68, CDK8, COG8, SLC1A5, NOL9, ATP8A1, GID4, UBE2F, BCAT1, FCRL1, AGO3, ATM, GADD45A, AP1G2, ESYT2, MGA, ADGRG1, VTI1B, MAN1A1, TMC8, PLEK2, LAMTOR4, SART3, RORA, KIF14, GIMAP5, AGFG2, TRAPPC10, SLC7A5, ISCU, GCNT4, DCAF15, CHMP7, UPF3A, GTF3C2, NUDT5, CCAR2, ALDH5A1, NUP188, CYTH1, GZMK, TTN, RNF182, ASIP, ADGRE3, MYO9B, STMP1, KMT2D, INPP4A, SAMD5, BSG, OSBP2, TLR5, HNRNPA0, METTL9, TIA1, ZNF23, STRAP, MKI67, CD28, SCAP, RALGPS1, AOC2, KIF13B, MFSD2B, PPP3R1, BBS2, YOD1, NMUR1, NUAK2, GMPR, ATP6V1A, C5, ST6GAL1, UBB, RSPH3, EDRF1, ABHD2, AP4B1, ANXA3, RUNX2, ASPM, KLRB1, WLS, PRMT5, NSUN3, PLOD1, GPR84, SIX5, SOD1, IL6ST, ANP32B, CYP20A1, USP12, CDKL1, PDPK1, RNF125, ACP5, DCUN1D1, CD81, ELP1, MCOLN1, TBC1D22B, PGM2L1, FOXO3, ANKRD9, RCSD1, RNF11, RAB29, PIGB, GFOD1, PCGF5, TREM1, DIP2A, PIERCE2, UBAC1, BIRC2, MFHAS1, CMPK2, CETN2, GTF2I, LBHD1, PTPRO, CD2AP, DDX46, TSPAN5, GALT, AHSP, ABLIM1, ST6GALNAC2, PSME4, GPATCH8, GSK3A, EMC3, SMC1A, FAM181B, HNRNPAB, WWC3, SPIN1, C11orf58, NCAPD2, PRKCQ, TP53INP2, STK39, RAP2A, ACSM3, HSH2D, ENPP4, PLCB2, TMEM158, CAPRIN2, CAMK1D, PSD4, MPHOSPH8, ASGR2, ARHGEF12, PAFAH2, SPTB, RETREG2, GLRX5, GARS1, KDM4A, PLPPR2, H2BC14, SEPTIN1, CDK19, IGF2R, GPR174, ENPP5, TMEM245, VCF1, ATP8B2, IRAK3, H1-0, DGKD, AKNA, STK11, CD5, SP4, RHCE, SLC60A2, PTGS2, MAP3K20, ABCG2, B4GALT3, RCL1, FAM20B, DAPK2, HBQ1, MAL, UBE2O, AMMECR1L, RBM27, TBPL1, CD6, SLC50A1, BCL2L13, FEM1A, YY1, SH2D1B, FAM43A, MCEMP1, FHDC1, TBL1XR1, C9orf78, ACSL6, SRRD, JAK2, CYB5A, SLC7A1, ANKRD11, GK5, RALBP1, FCRL3, ZNF600, PTGDS, GNLY, MAMDC2, BCL11B, GATA1, DGAT2, S1PR1, TMC5, MAP4K5, STOM, CD79A, TANGO6, RAB3IL1, BCL2L1, ALDH9A1, DENND2D, TNIK, ITGAL, TRIP12, B3GALT6, MPRIP, DUS2, PTGDR, DGAT1, SLC22A4, RPRM, PCDHGA5, MTURN, TOX, DHX40, PNPLA2, NKX3-1, ARHGEF37, SIPA1, TRIM28, NOTCH1, MDN1, KLRD1, CDK5RAP3, SORT1, TRAK2, SPOCK2, UPF1, APLF, TDRD9, GBF1, HEPACAM2, SLC7A6, TRAF5, UBE2H, ELOF1, CTSH, ITGA5, MYBL1, MPP1, LBX1, DDX5, LSM1, DUSP3, PNP, MRPS15, FNBP1L, TREML2, MXI1, ZFP36L2, IKBKB, ARHGAP45, SLC35D1, CYP4F3, PDCD10, CIRBP, DSC2, ACLY, TOP1, ENTPD4, NUMA1, IFIT1B, ARL6IP1, TTC38, SPRR2B, CD84, TCIRG1, TAL1, CDC42EP2, AMFR, FRMD4A, CLEC2D, GID8, GRAMD1C, OR1N1, SLC40A1, TRAPPC14, CMBL, CLIC4, NEO1, CDKN2C, C9orf40, NANOS1, CT47B1, PPME1, SRSF8, MBOAT2, RAB3D, DNAJC6, RHOF, HES7, RIOK3, RPS6KA5, TASL, ICAM3, INPP5K, EOMES, RBX1, SLC7A11, RNF14, FBXL4, PRKCH, AGPAT4, SELENOK, COA1, NCEH1, WNK1, TARS1, SMIM24, TAMM41, WDFY4, SPN, MTA2, ZNF639, SKAP1, SLFN14, NMT2, DCAF10, H3C10, KLRC1, NR1D2, SEC16A, TTLL4, TLE1, PPFIA1, PLEKHG3, TMEM43, UBAP1, ADM, ATP6V1D, TC2N, PRKDC, SNRNP200, TULP4, LUC7L, CMAS, U2AF2, SMOX, GDE1, TRAM2, EDC4, OR2W3, FGFR1OP2, KAT2B, MTERF4, DPCD, RFLNB, CD160, GCSAM, ACAP1, FAM78A, RUBCN, DCAF6, KDM4E, GUCD1, SLC6A8, RUNDC3A, GARRE1, POC1B, SPECC1, NUCB1, ITLN1, PRPF4, NEDD4L, MON1B, PINK1, MND1, SLFN5, IGIP, CNR2, FKBP8, SCML4, AK2, PLSCR4, SFRP2, NUP160, SOX6, R3HDM4, ELL, TRAF3IP3, SPTAN1, FBXO30, SEC61A2, RAB11FIP1, PIAS2, CD200R1, CDR2, CHSY1, SGK1, TSPO2, CHI3L1, CCND2, KRTAP22-2, MAST3, YBX3, SAMD3, KCTD10, STAT6, EIF2AK1, PIP5K1B, PITPNC1, TSHZ1, TFDP3, ADAM19, FAM199X, SNX3, PPDPF, CDC42BPA, ZDHHC2, PHF2, LAX1, SGIP1, KLRF1, MADD, WBP2, ABCC5, DCK, C1QC, IL5RA, PCYT1B, RBM5, TCP11L2, RAP1GAP, LPCAT1, ITK, SLC25A39, INSIG1, DYRK2, HPS1, DACT1, JADE2, VAMP7, CD93, CDKN2D, COPS2, RPE, ALKBH5, SIDT1, KDM2B, ALAS2, ADAT1, SESN3, RBM38, SLC23A2, GGA2, SLC14A1, GPR146, DCAF1, ZNF729, H2BC26, TENT5C, SLFN12L, ATG9A, SYTL3, GYPA, ELL2, CA1, SLC43A1, CYFIP2, RASGRP2, GCNT2, PSTPIP1, GSX1, JUND, PPP1R12B, P2RY8, SPRN, RNF4, ZFYVE26, XNDC1N, H2AJ, UBALD2, PRM2, FURIN, PPM1A, TMEM170A, UST, ANKH, KRT1, HIF1AN, CYB5R3, CD22, HBS1L, BCAM, IL2RB, PYURF, PRKD2, TCN2, GPLD1, EPHA4, PLCG2, RAP1GAP2, VPS13D, ZMYND11, XCL2, UBALD1, XK, TFRC, CHP1, C1orf21, GLG1, GSPT2, LRRC2, ARL4C, ELP2, LHFPL2, JAK1, ABCB10, RMC1, PPTC7, NOP56, OPTN, ANAPC5, RBL2, TESPA1, FZR1, NUP210, DOP1B, TMC6, DYNC1H1, FOS, PDCD1LG2, ZNF653, CD59, TBC1D22A, TCF3, MME, GPR183, TPM1, MGAT5, SNN, AKT1, CIZ1, PCSK7, RASGRF2, H2AC13, BBOF1, TPGS2, SYTL2, SUGT1, TGM2, SPTBN1, ZNF8, SMURF2, KANK2, JAZF1, PTCH1, OSBPL3, DHX29, TBC1D19, MGAT4A, RNGTT, BAG1, TSPAN2, ATG14, SCFD2, PGAP6, TAGAP, SRPRA, MELK, GTF2A1L, DENND4A, YPEL3, SLA2, ABCA7, NINJ1, THEM5, IPO9, MOSPD1, ERMAP, ZNF438, HECTD3, ZRANB1, MARK3, CCNL2, TAB3, TTC39C, IL10RA, CLSTN1, STAU1, HERC2, CARD11, STXBP1, CCR3, GAB3, MARS1, GTF3C1, TNFAIP6, UBA1, XYLT1, NFATC2, GATA3, TNFRSF9, GCLM, HACD1, FAHD1, OAT, RHAG, UBASH3A, GNG2, THOC7, XPO7, ITPR3, PTTG1, TPCN2, NFATC3, FCER1G, PRKCSH, HDGF, ZAP70, AGAP2, CUL4A, EPB41, DELE1, ACSL5, XKR8, GABARAPL2, ARG2, H4C13, PABPC4L, HIRA, SH2D1A, EXOC2, RGS10, PRPF19, USP28, MED12, OR2AP1, RBM14-RBM4, PTGER4, TUT4, TXN, KMT2A, MEF2A, FUS, CD96, IFT52, TCF7, EVL, C16orf54, RNF216, KLRG1, EPB42, H2BC4, CLCC1, SF3B2, EPHB1, PLOD2, BPGM, SRSF7, TMEM200B, PLSCR1, CSDE1, BNIP3L, CCDC88C, NELL2, LACTB, UBR4, PA2G4, DCAF7, IKZF5, SHISA7, UBN1, TUBGCP4, SERPINB9, NFATC2IP, SLC45A4, SLAMF1, CYP4V2, OR4K15, AQP10, ZNF740, HBE1, MT1X, TMOD2, ZZEF1, AP2A1, CD177, GSAP, ZBTB40, TM6SF1, DCAF11, DRAP1, DNAJA1, TFR2, MS4A4A, OST4, DYRK3, IKZF3, ANK1, TCF25, FYCO1, DBX1, SRGAP2, SACK1A, HK1, TNRC6C, HEG1, HBD, CD2, FAM24A, PIP4K2A, DNAH1, ERAP1, DOCK9, BACH2, TRIM58, COPS3, FRAT1, ULK4, KSR1, TBX21, CDC34, LNX2, ADGRG5, TGFBR3, PREX1, RMND5A, PYHIN1, HMBS, MTOR, WDR26, BTN3A3, TPRG1L, BUB3, S1PR5
Column: EJHF-24-1009-s001.xlsx-Supplemental_Table_1-ENSG_FC_5
Caption: Supplementary Tables  Click here for additional data file

Genes (1145): NFIA, ANAPC5, ACTR10, HEXIM1, DAP, ATM, PPME1, TMEM200B, ADHFE1, TGM2, GPATCH8, C16orf54, TUBB2A, PLCB2, RMC1, TMEM170A, RASAL3, ZNF506, LBX1, MTERF4, ZNF608, SVBP, SF3B2, SEMA4D, INSIG1, TMEM11, ZNF831, SLC60A2, SIPA1, PRKDC, ELOF1, JAK1, ITFG2, PITHD1, GAB3, RHCE, HNRNPA0, SAMD3, OAT, SOD3, MEX3C, MFHAS1, MEF2A, UBL3, MON1B, CREBL2, SUPT6H, UBE2H, FBXO30, SRP68, TMEM245, PTGDR, PPM1A, LY9, PPP1R12B, MAF1, FECH, ARHGEF1, RNF11, VSIG4, MT1HL1, THOC7, MAOA, RSAD2, ZNF438, MCOLN1, MELK, SNCA, MAP2K3, ST6GAL1, S1PR5, AOC2, FLT1, TBC1D19, MS4A4A, CLCC1, ZFYVE26, ZNF266, PRM2, OST4, ACLY, PRDX1, MAP3K7CL, SEC61A2, MS4A1, C1orf21, BCL2L13, SMOX, ATP1B2, GFOD1, MPP1, SEC62, ZSWIM8, GID4, PDCD1LG2, SEL1L3, ATP2B4, DHTKD1, FAM20A, PTGDS, IKBKB, EPHB1, HECTD3, ASPM, SIAH2, TANGO6, NUCB1, FLVCR2, KDM2B, RBM14, SEPTIN1, ACSM3, SPECC1, NCOA7, VPS13D, GCLM, ABCG2, HACD1, STRAP, RNF125, RAB42, AGAP2, DPCD, CCNL2, AKNA, TFDP3, DCAF6, TLR5, LIX1L, CXCL5, ZNF8, FNBP1L, SPRN, YPEL3, AP2S1, LSM1, TFDP1, EGR1, SOD1, FAHD1, GTF2I, RAD23A, ZNF587, ALPK1, CNOT6, DNAJB6, H4C13, RPS12, RMND5A, SGIP1, SEC24C, PRPF19, TPCN2, NMT2, CDC25B, RASGRF2, RNF216, SLFN13, OR4K15, PRMT5, ZBTB38, TLE1, CENPE, PCGF5, IKBIP, ZBTB40, PPP1R16B, CSDE1, STXBP1, EIF2AK1, MARCHF8, GBF1, SPTAN1, AHSP, MTURN, TMEM43, TNRC6C, MYBL1, ARHGAP45, SRSF8, CIZ1, MARCHF3, GTF2A1L, FRMD4A, CYTH1, EIF1B, TRRAP, CTNNAL1, CNPPD1, SMAD3, EPB41, ANP32B, DCAF7, RPRM, P2RY8, AMPD2, RNASE2, PIAS2, TERF2IP, ANKS4B, CA1, EIF4H, SLFN5, STOM, FBXL4, GFPT1, NLRC3, SLC14A1, HMBS, NOTCH1, ATP8A1, ADGRG1, CAMK1D, CARD11, TRAF3IP3, FCER1G, MXI1, KRTAP22-2, CDH1, TFR2, TMC8, SYTL3, TTLL4, RNF10, PARP15, PLEKHG3, NPC1, ADAT1, GCN1, SLC1A5, HAGH, NMUR1, LACTB, MAN1A1, FYCO1, PSD4, MACO1, EPB42, TNFRSF9, ADGRE3, BTN3A3, CD2AP, TMC5, NINJ1, H1-0, PABPC4L, RBM4, CD93, OPTN, NUMA1, RAP1GAP, SLC4A7, H2AJ, ABCC5, CLEC2D, PRRC2B, CAPRIN2, FURIN, H2BC1, CYP4F3, ONECUT3, MAMLD1, SPTB, UBAP1, LEPR, R3HDM4, TMEM181, SLC7A6, PSME3, DNAH1, SELENBP1, GCSAM, GGA2, PPDPF, GSAP, WDR26, NUDT5, RHOF, RUNDC3A, TTC38, DGKD, BUB3, JADE2, DYRK3, XPO7, CBLB, ISCU, ALDH5A1, XYLT1, MS4A6E, PTMS, ZAP70, THEM5, COPS2, GSPT2, OR2AP1, CYB5A, PLEKHA1, LGALS3, TASL, IGF2BP2, MT1A, CD177, ZNF600, RUNX3, CHD3, PRF1, C1QTNF2, GZMB, RCL1, MPHOSPH8, RASSF1, FAM117A, CD96, NKX3-1, BCL11B, TAMM41, AGO3, RNGTT, SRPRA, UBE2B, CYFIP2, STT3A, PCDHGA5, CYSTM1, ERFE, RNF187, PAFAH2, PHF2, ZNF777, TRAF5, GABARAPL2, KRTAP20-2, MOSPD1, VAMP7, RBL2, COA1, TPGS2, HBE1, DMTN, UPP1, STAT4, NUP93, MICAL2, CD84, GADD45A, KLRC1, SPRR2B, ZFP36L2, CDK5RAP1, SRGAP2, CREG1, ZNF211, KAT8, MAP4K5, GYPA, AQP10, CD200R1, PTPRO, SCGB2A1, DNAJC6, PLEK2, SIDT1, TMOD1, AP4B1, EDC4, GDE1, DCUN1D1, FAM13A, DRAP1, TANC2, ADGRG3, ERMAP, TENT5B, PIP5K1B, SGK1, SLC50A1, ANKRD9, RNF182, SYNE1, SLFN14, GNLY, ABHD2, RUBCN, ZDHHC2, CPSF1, ZRANB1, AP2B1, C1orf116, ANKRD11, ABCC4, TXK, DAPK2, AMFR, ULK4, ELL, H2BC4, DSC2, PLSCR1, CHRAC1, RCOR3, ALAS2, TRAF1, UBE2F, APLF, NNT, KSR1, CA5B, NCAM1, GIMAP5, CMBL, MT-ND3, KDM5A, SLC43A1, GSPT1, TENT5C, PYHIN1, SLC6A8, TBC1D22B, TMEM63B, CETN2, YBX3, SPIN1, CEP78, ALKBH5, TDRD9, H3C10, MT2A, HIF1AN, POC1B, BANK1, MAP3K20, TRAK2, DACT1, DOCK9, DCAF11, FAM24A, EPHA4, TMCC3, WDR55, SKAP1, CTH, DYNC1H1, KLF1, ATP6V1A, ENPP4, TOP1, LAX1, LANCL3, WASF2, FHDC1, GCNT4, RBM15, UROD, TRAM2, CD2, CT47B1, XKR8, HIRA, OSBPL3, FAM181B, OR52M1, IFIT1B, CDK11B, WBP2, GUCD1, PPP1CB, USP15, TXNDC16, PLCL2, DNAJA2, DGLUCY, GHITM, RAB29, VCF1, SLAMF6, RFLNB, U2AF2, PLPPR2, LTA4H, RPE, CCR4, ITPKB, GALR3, MCEMP1, ITPR3, ABCB1, TNFAIP2, EDRF1, SLC22A4, IL2RB, GIMAP6, KRT1, TARS1, AGFG2, ABCB10, PBX1, BACH2, GPRIN3, SPOCK2, DENND4A, IKZF2, NDUFB8, USP12, CHMP7, WFDC6, CSGALNACT1, PACS1, ANK1, NEO1, SACK1A, TESPA1, TAX1BP1, TREML2, EVL, ATP6V1D, HEG1, PCNX2, MTOR, EMC3, MRPS6, SPN, KLRG1, IL7R, BCL2L1, HES7, TTN, NUP160, VMA21, TOM1L1, UST, SLC25A39, ADAM19, TAL1, FGFR1OP2, ADM, MGAT4A, KCNA3, KDM4E, ATP8B2, SLC23A2, MPZL3, TNFRSF25, FEM1A, BCAM, INPP4A, CLSTN1, AMMECR1L, EID1, TCP11L2, COX6B1, ARHGEF12, C11orf58, MATR3, SNX3, GCLC, RUNX2, C1QC, B4GALT3, DGCR2, LPCAT1, KDM4A, CHPT1, CD244, GYPC, SLC35D1, ITPR1, GPR146, PPP1R15B, ARL6IP1, IGF2R, UHMK1, KMT2B, PGAP6, FRAT1, TP53INP2, MTR, HIPK2, ARG2, SPTBN1, NUP188, H2BC26, C3AR1, ICAM3, KLF12, HBS1L, SLC4A1, GK5, DNAJA1, GTF3C1, SUGT1, COPS3, CNR2, GPR84, CD160, SLC6A9, YIPF6, ERAP1, DDX5, PI4KA, KMT2A, PCTP, PTCH1, RHD, TNFAIP6, CCR3, ZFAND4, HK1, NFATC3, ZZEF1, SH2D1B, MBOAT2, CHI3L1, IGF2, SON, HNRNPAB, SLC38A5, JAZF1, CD5, MRPS15, PGM2L1, GTF3C2, SYNE2, PHLPP2, FCMR, SLC38A1, CD28, UBASH3A, PSME4, NR1D2, SP4, CDC42EP2, USP28, LCK, H2AC13, RBM5, ZNF729, EOMES, CLPX, TRAPPC14, STK11, RNF175, MDN1, CD40LG, CYB5R3, DENND2D, TIA1, TAGLN2, CSTF2T, TPRG1L, SLFN12L, CARHSP1, ETS1, SUGP2, UBE2M, GID8, TAGAP, TCIRG1, HPS1, GARRE1, SIX5, EIF1, TBX21, SUN2, ZNF639, ASGR2, MAN2B2, SYTL2, PCSK7, IL10RA, PA2G4, MT1X, TXNDC15, CPPED1, VTI1B, RCSD1, CD79A, BBS2, PITPNC1, TXN, MND1, C9orf78, S1PR1, JARID2, H2BC17, DCAF12L1, LAMTOR4, RASGRP2, PRDX2, ADIPOR1, FKBP8, PAN2, TSHZ1, ARRDC5, KCTD10, PDCD10, RIOK3, RNF4, MYO1D, KLRB1, TSPO2, FOS, CHST12, PNP, MCTP1, SHISA7, ZMYND11, SLC7A11, HSH2D, MARS1, NCAPD2, CHD4, B3GALT6, FLRT1, BCAT1, FZR1, CCDC88C, ELL2, ZER1, DCTN4, PTGS2, UBB, ATG14, ST6GALNAC4, CDC27, TUBGCP4, DELE1, JAK2, PCYT1B, DUSP3, VNN1, SART3, ENTPD5, PAGE2B, PPP2R5C, AHNAK, ALDH9A1, IDS, ELP2, CYSLTR2, FCRL3, UBAC1, STAT6, NKG7, SLC40A1, CTSH, SLC25A32, NOL9, RHPN2, RAP1GAP2, NSUN3, PRKD2, CLIC4, TAS2R39, REXO2, ANKH, ESYT2, DHX40, GSK3A, TLE3, DOP1B, UBALD2, PYURF, RGS10, ARHGEF37, DISC1, DUS2, CA2, AP2A1, SLC2A1, MAMDC2, FANCF, XPC, PRR5L, KAT2B, ACSL5, DAPP1, TSPAN2, DBX1, SCML4, TMCC2, DDX46, LRRC2, SERPINB9, RANBP10, SEC16A, ACAP1, DCAF1, CLCN3, AGPAT4, DTHD1, MGA, BCL9L, NCOA4, CUL4A, BMP3, KIF13B, SETX, ZBTB25, SESN1, PLSCR4, MT1M, RBM14-RBM4, IKZF3, TRIP12, WLS, LBHD1, PIGB, RAMP2, H2BC14, CDK5RAP3, YY1, PBXIP1, FAM78A, GPR183, SMURF2, RBM27, ITLN1, RORA, CD6, PKD1L3, SNRPA1, RALBP1, CDK19, TOX, IL5RA, MIMS2, DGAT1, HDGF, CDKN2C, SOX6, CDC42BPA, BPGM, C9orf40, PINK1, PLOD1, RALGPS1, RNF123, ARHGEF9, DYRK2, TCF7, JUND, BSG, COG8, AAK1, IGIP, RHAG, ENTPD4, LHFPL2, XCL2, ITK, MFSD2B, RBM6, TIMM23, IFT52, GATA3, POFUT4, LUC7L, GARS1, ERMP1, IKZF5, EXOC2, DHX29, GPR174, PDE7A, FOXO3, FLACC1, SLC25A37, HERC2, NDRG3, UQCRFS1, SLA2, MPC2, PSTPIP1, TLCD4, CD22, CD3G, FAM53B, INTS4, HBQ1, EEIG1, TRIM28, PIERCE2, PLCG2, POLD4, SFRP2, NUP210, KMT2D, SLC7A1, ATP5F1B, TGFBR3, BAG1, SAMD4B, SH2D1A, PLCB1, AKT1, YPEL4, STAU1, CDKL1, UPF3A, TM6SF1, FAM43A, SRRM2, ZNF417, TFRC, TBL1XR1, GET3, CDK8, MGAT5, TCEANC, RAPGEF1, KIF14, TTC1, IL6ST, TUT4, DLGAP5, POLR1D, CCR5, SLC48A1, RSPH3, TREM1, ITGA5, AUTS2, NCEH1, UPF1, SPTA1, RASGRP1, PPP3R1, CDKN2D, PDPK1, NUP43, ANXA3, TCF3, ZNF740, MKI67, CISD2, CYP20A1, ANXA6, TRIM58, C5orf22, TAB3, NUAK2, SORT1, GPLD1, PIP4K2A, AKR1C4, INPP5K, HBD, CHP1, RNF14, KLRK1, SHISAL2A, STMP1, RBX1, NANOS1, CCAR2, WWC3, PRKCQ, MME, ERN1, CD59, RAB6B, PTTG1, SCAP, ST6GALNAC2, GLG1, FCRL1, MBNL3, DIP2A, PRKCH, UBE2O, ABLIM1, CTC1, RAB3D, BBOF1, RAB11FIP1, CIRBP, CLIC2, ADGRE5, SLAMF1, SLC18B1, WNK1, PPFIA1, UBALD1, ELP1, GNG2, PCYOX1, MAST3, TMC6, XK, OR1N1, DPF2, UBN1, ASIP, FAM199X, SMIM24, KLRF1, ZNF611, PRKCSH, AP1G2, SMC1A, MPRIP, NELL2, TMEM109, HMGN1, ADGRG5, FUS, TSPAN5, KANK2, SELENOK, NFATC2, LNX2, PREX1, MADD, RBM38, CD3E, ATG9A, CCNDBP1, HEPACAM2, TULP4, TMOD2, GATA1, SIN3B, NOP56, TRAPPC10, ACP5, ARL4C, ZNF23, TMEM116, SLC5A3, GCNT2, AMD1, CDR2, SESN3, ENDOD1, ITGAL, ACSL6, GMPR, SLC45A4, TMEM158, SRSF7, IRAK3, TTC39C, DUSP6, PLXDC1, CHSY1, SAMD5, MED12, MTA2, PRPF4, PTGER4, CMPK2, BIRC2, ELP3, CYP4V2, UBR4, UBXN6, GSX1, TBC1D22A, MYO9B, YOD1, COG6, ITGB7, GZMK, STK39, IPO9, ESYT1, SNRNP70, PLOD2, MYH9, TCL1A, UBQLN1, ENPP5, OR2W3, SNRNP200, GALT, TMEM14C, OR5W2, STIM1, TBPL1, ARHGAP25, MARCHF6, DCK, RETREG2, DCAF15, TCF25, KLRD1, TPM1, ITGA2B, RELL1, NFATC2IP, MSMO1, NEDD4L, RAB3IL1, MAL, TRIB2, UBA1, CD81, CD247, KLHDC2, CDIPT, CCND2, GRAMD1C, GLRX5, FLNA, TNIK, PNPLA2, ABCA7, FCRL6, SCFD2, FYN, KDM7A, SLC7A5, ARG1, RALGAPB, RPS6KA5, MARK3, RAP2A, OSBP2, SRRD, PPTC7, GANAB, TCN2, BNIP3L, CMC1, FAM20B, CMAS, DGAT2, WDFY4, GPX4, GRB10, CDC34, C5, TC2N, PLCG1, ADAM9, POLR2A, ZNF653, TRMT2B, NDUFA2, AK2, DCAF10, SNN, METTL9, TMEM63A
Column: EJHF-24-1009-s001.xlsx-Supplemental_Table_1-Symbol_1153
Caption: Supplementary Tables  Click here for additional data file

Genes (21): GRM4, PPP2R5A, RPS2, HTR2A, SUV39H1, CHRM1, HDAC1, CAMKK2, BTK, COMT, MAOA, CDC42, HTR1A, MBNL1, MITF, AURKA, NR4A1, KIF11, ADCY1, SPTLC2, MAPT
Column: EJHF-24-1009-s001.xlsx-Supplemental_Table_4-Top_Protein_Target_1uM
Caption: Supplementary Tables  Click here for additional data file

Paper: PMC9546237
